Source: Rummagene, which extracts columns of genes from supplementary tables. Genes are given as human symbols even where the study used another organism, and not in the table's order.

Genes (11): ATP5PF, EMD, F10, F11, F12, F2, F3, F5, F7, F8, F9
Column: srep23060.nxml--Gingival_fibroblasts
Caption: An overview of changes in cytokine levels for the different fractions is given in **Table 2**  Cytokine levels in cell culture medium from gingival fibroblasts incubated with EMD and EMD fractions (F1–F13) relative to untreated control at the same timepointEMDF1F2F3F4F5F6F7F8F9F10F11F12F13

Paper: PMC4791659
